Paper: PMC4072508
Source: Rummagene, which extracts columns of genes from supplementary tables. Genes are given as human symbols even where the study used another organism, and not in the table's order.

Column: pcbi.1003693.s006.docx-0-Unnamed_1
Caption: prevalent at 3c. Additional residues are found at 3a and 3f in weaker binders (**Table S4**)  Sequences of weak peptide binders. (DOCX)  Click here for additional data file
Genes (11): ARHGAP4, BCAR1, FBXO30, MYCBP2, NPLOC4, NUB1, PLEKHH1, SOS2, SPTAN1, SYT1, VCAM1

Column: pcbi.1003693.s005.docx-0-Unnamed_0
Caption: prosurvival proteins; two of the 36 peptides tested showed very weak binding in solution (**Table S3**)  Best fit KD values and 95% confidence intervals. (DOCX)  Click here for additional data file
Genes (32): AGBL2, ARHGAP44, BCAR1, BNIP5, CASP3, DDX4, FBXO30, FOLH1, FOXJ2, MCF2L, MCF2L2, MRPL41, MYCBP2, NBEAL2, NPLOC4, NUB1, PCNA, PLEKHH1, POFUT2, PURB, PXT1, RIOX2, RTEL1, SLC19A1, SNTG2, SOS2, SPTAN1, SYT1, TERT, TRPM7, TXNDC11, VCAM1

Column: pcbi.1003693.s011.xlsx-Binding_data_used_for_predictio-DeBartolo_et_al
Caption: for which 412 interactions have been measured for binding to 2–5 receptors (Methods and **Data S3**)  Interaction data used for the prediction benchmarks. (XLSX)  Click here for additional data file
Genes (35): AGBL2, ARHGAP4, BCAR1, BNIP3L, CASP3, CCNH, DDX4, FBXO30, FOLH1, FOXJ2, MCF2L, MCF2L2, MRPL41, MYCBP2, NBEAL2, NPLOC4, NUB1, PLEKHH1, POFUT2, PSMD1, PURB, PXT1, RIOX2, RTEL1, SLC19A1, SNTG2, SOS2, SPNS1, SPTAN1, SYT1, TERT, TRIM58, TRPM7, TXNDC11, VCAM1

Column: pcbi.1003693.s009.xlsx-SPOT_array_data-Unnamed_3
Caption: scores and also passed a PSSMSPOT threshold (see Methods, and Supplementary Table S2 and **Data S1**)  SPOT array signals for Arrays I–IV. (XLSX)  Click here for additional data file
Genes (613): ABCA13, ABCD4, ACAP1, ACAP2, ACAP3, ADAMTS14, ADCY10, ADCY8, ADGRG4, AFDN, AGAP3, AGBL2, AGO1, AGO3, ANGPTL3, ANGPTL4, ANKRD11, ANKRD17, ANO2, APBA1, APC, APOA4, APOB, APOL1, APOL4, APOL5, APOL6, ARHGAP4, ARHGAP45, ARHGEF39, ARHGEF7, ARMCX5, ARPC5, ARPC5L, ARSG, ASAP1, ASB10, ASB16, ASIC3, ATAD2, ATL2, ATP2A3, ATP2B1, ATP6AP2, AVEN, AXDND1, AZIN1, BAD, BAG6, BAK1, BARD1, BAZ2A, BAZ2B, BBC3, BBS10, BBS4, BCAP29, BCAR1, BCL2, BCL2A1, BCL2L11, BCL2L14, BCL2L15, BFAR, BFSP1, BID, BIK, BIRC6, BLOC1S2, BMF, BNC1, BNIP1, BNIP3L, BNIP5, BOK, BOLL, BRAT1, BRPF3, BTRC, C12orf43, CACNA1G, CAD, CAMK2A, CAND1, CASKIN2, CASP3, CASP5, CASP8, CAVIN4, CC2D1B, CCDC138, CCDC24, CCDC57, CCDC68, CCNA1, CCNH, CCNL1, CCT3, CCT5, CD2BP2, CDC42BPG, CDH23, CDT1, CFAP299, CFAP418, CFAP43, CFAP74, CFAP91, CGNL1, CHAF1B, CHD1, CHD2, CHMP1A, CHMP5, CIITA, CKAP5, CLEC12A, CLEC1A, CLINT1, CLTC, CLTCL1, CLU, COG8, COL2A1, COMMD2, CPNE1, CPS1, CRB1, CREBBP, CRTC1, CTR9, CTSV, CYBB, CYP2A13, CYP2A6, CYP2F1, CYP3A4, CYP46A1, DAGLB, DCAF8, DCAF8L1, DCST2, DDI2, DDX4, DEDD, DEPDC5, DFFB, DHX30, DHX40, DLG1, DLG2, DMD, DNAAF3, DNAH1, DNAH10, DNAH3, DNAH8, DNM2, DOCK2, DPF3, DSN1, DST, DYNC1H1, DYNC2H1, DYNC2I1, DZIP3, EEF2, EFCAB6, EHMT1, EPS8, EVC, EVI5, EXOC4, EXOC5, EXOC7, FADD, FAHD1, FAM149A, FAM43B, FASTK, FASTKD4, FBXL3, FBXO30, FBXW5, FEM1A, FES, FHOD1, FHOD3, FIBIN, FIGN, FIGNL2, FLAD1, FOLH1, FOXI1, FOXJ2, FOXJ3, FOXRED2, FRMD4A, FRYL, FTL, FUT8, GALNT10, GALNTL6, GAPVD1, GAS2, GBP6, GCN1, GEMIN4, GFRA4, GH2, GINS1, GLDC, GLOD4, GLUD2, GNB5, GOLGA5, GOLGA6L1, GON4L, GPD1L, GRIK2, GRIK3, GRIK4, GRIK5, GRIN2D, GRIN3A, GRIN3B, GRIP1, GRIP2, GRIPAP1, GSAP, GSDME, HAP1, HDAC2, HDAC3, HDLBP, HEATR6, HEBP2, HERC2, HEXD, HFM1, HHIP, HIRA, HNRNPLL, HRK, HSPA9, HUWE1, IFFO2, IFIT3, IFT70A, IGF2R, IL31, ILF3, INCA1, INTS15, INTS5, IPO5, IPO9, IQCB1, IQGAP2, IQGAP3, IRF3, ISOC1, ITGA7, ITPR3, ITPRID1, JAKMIP2, KCNAB1, KCNH1, KCNK4, KDM1A, KDM1B, KIF13A, KIF19, KIF5B, KIF5C, KIT, KLC1, KLC3, KLHL15, KPNB1, LAMC1, LDB3, LIPE, LMO2, LONRF1, LPXN, LRP1, LRPPRC, LRRC41, LRRN1, LTN1, LYZ, M6PR, MACF1, MAGEB2, MAGEE1, MAN2B1, MAP10, MAP3K1, MAPK14, MAPK8IP3, MAPKAPK2, MAPT, MARF1, MAST1, MCF2, MCF2L, MCF2L2, MED17, MELTF, METAP2, MFSD11, MIB1, MKI67, MMAB, MMS19, MOB4, MON1A, MOV10L1, MROH2B, MRPL41, MRPS2, MRS2, MSH3, MST1R, MTA1, MTA2, MTA3, MTBP, MTREX, MYBBP1A, MYCBP2, MYH10, MYH13, MYH2, MYH6, MYH9, MYO15A, MYO3A, MYO5C, MYPN, NAALAD2, NAE1, NAT10, NATD1, NBEAL2, NCAPD2, NCAPH2, NCKAP1, NCOA6, NCOR2, NEDD9, NIBAN3, NLRC4, NLRP1, NLRP12, NLRX1, NOL4, NOL8, NOSTRIN, NOTCH3, NOX4, NPLOC4, NRN1L, NT5C2, NTRK1, NTRK2, NUB1, NUF2, NUP210, NWD1, NXF2, NXF3, OBSCN, OPHN1, ORC6, OTC, OTOF, OTUD5, OTUD7A, OTUD7B, P2RX7, PACSIN2, PAH, PANK1, PANK2, PARPBP, PATJ, PAXIP1, PCDHB13, PCDHB2, PCDHB8, PCIF1, PCM1, PCNA, PCNX2, PCSK6, PCYT2, PDPK1, PEX26, PEX3, PGBD1, PGLS, PGS1, PI4KA, PIGR, PKD2L1, PKP2, PLB1, PLCB1, PLCD4, PLCG1, PLEKHG4, PLEKHH1, PLXNA4, PMAIP1, PMPCA, POFUT2, POLE, POLQ, PPAT, PPIL6, PPL, PPM1F, PPP1R17, PRCP, PRDX4, PRKD3, PRKDC, PRKG1, PRL, PROK2, PRPSAP1, PRR20C, PRUNE2, PSMB1, PSMC1, PSME3, PURB, PXT1, PYCARD, RAD51D, RAD52, RAD9A, RAD9B, RANBP10, RANBP9, RAPGEF2, RASAL2, RB1CC1, RBL1, RDH13, RGPD2, RIMBP3, RIMBP3C, RINT1, RIOK2, RIOX2, RLN1, RNF123, RNF157, RNF213, RNF8, ROS1, RP1L1, RPL12, RPL29, RRM1, RRP12, RSPH14, RTEL1, RYR1, SACS, SCAND3, SCAP, SCARB2, SCLT1, SDHAF3, SEC16A, SEH1L, SEMA6B, SETD2, SGCA, SH2B1, SH3GL1, SHANK2, SHOC1, SI, SIPA1, SLC19A1, SLC1A2, SLC26A2, SLC26A4, SLC28A1, SLC30A7, SLC38A8, SLC40A1, SLC49A4, SLF1, SLITRK2, SLITRK6, SMARCAL1, SMG6, SMPD2, SNTA1, SNTB1, SNTB2, SNTG1, SNTG2, SORT1, SOS1, SOS2, SPAG9, SPART, SPHKAP, SPNS1, SPOCK2, SPTAN1, SPTBN4, SRGAP1, SRGAP2, SRGAP3, SRL, ST14, STAG1, STK11IP, STOML1, STRN, STX10, STX6, SUCO, SULT6B1, SYAP1, SYN1, SYNE1, SYNGAP1, SYT1, TACC2, TAF1, TAF6, TAP1, TBL1XR1, TCAF1, TCP11L2, TDRD6, TEP1, TERT, TFDP1, THOP1, TIGD7, TLR1, TLR5, TLR6, TLR7, TMEM151A, TMEM184C, TMEM214, TMEM266, TMX2, TNKS, TOR4A, TRANK1, TRIM21, TRIM40, TRIM58, TRIO, TRMT13, TRO, TRPC6, TRPC7, TRPM7, TSC2, TSN, TTC23, TTC3, TTC31, TTN, TUBGCP6, TXNDC11, UBA1, UBA6, UBE2C, UBE2J1, UBE3B, UGGT2, UNC13B, UPF2, USP36, USP40, USP5, UTP20, VAMP5, VCAM1, VCL, VPS13C, VPS29, VPS8, VWA3B, WDR24, WNT9B, WRAP53, WWC1, XAB2, ZBED3, ZBED4, ZBTB21, ZEB1, ZFP90, ZFPM2, ZNF396, ZNFX1, ZRANB1, ZW10

Column: pcbi.1003693.s010.xlsx-LUMIER-BACON_DATA-DeBartolo_et_al
Caption: Z-scores ranged from Z = 10 to Z = 12 for four replicate experiments (**Data S2**)  LUMIER results of Mcl-1 and Bcl-xL. (XLSX)  Click here for additional data file
Genes (78): ACAP3, AGBL2, ATP6AP2, AVEN, BAK1, BBS10, BCL2L11, BNIP5, CASP3, CASP8, CCDC57, CCDC68, CCNH, CHMP5, COL2A1, CTSV, CYBB, CYP2A6, DDX4, DHX30, DPF3, DSN1, DYNC2I1, DZIP3, EXOC4, FADD, FBXL3, FBXO30, FBXW5, FOXI1, FOXJ2, FTL, FUT8, GBP6, HEXD, HNRNPLL, INTS15, IPO5, ISOC1, LTN1, MAPT, MCF2L, MCF2L2, MRPL41, MTA2, NCAPH2, NOL8, NOX4, NRN1L, P2RX7, PCNA, PCNX2, POFUT2, PPAT, PRCP, PRDX4, PRKD3, PURB, PXT1, RBL1, RIOX2, SDHAF3, SGCA, SIPA1, SMPD2, SNTG2, SPNS1, ST14, STK11IP, SYT1, TAP1, TMEM184C, TMEM214, TTC31, UBA6, VCAM1, WRAP53, ZBTB21
